Paper: PMC7025543
Gene lists read by software from the paper's tables and supplementary files (Rummagene). Names were converted to human gene symbols, whatever the organism studied; row order is not kept.

Column: fonc-10-00109.nxml--Unnamed_0
Caption: mature monocytes (77, 78), including the HLA-DR+ phenotype, which is in contrast to Mo-MDSCs (**Table 2**)  Surface phenotypes during monocyte differentiation, with expression levels of indicated markers in specific subpopulations indicated (77, 78)CD33CD34CD36CD11bCD13CD14CD15CD16CD64HLA-DR
Genes (7): ANPEP CD14 CD33 CD34 CD36 FCGR1A FUT4
